Gene lists read by software from the paper's tables and supplementary files (Rummagene). Names were converted to human gene symbols, whatever the organism studied; row order is not kept.

Genes (45): YRDC CCDC88B ARNT FIGNL1 STIMATE SLC25A29 TRIM8 LGALS1 GSDMA TRMT11 SSBP4 WARS1 ELL TM4SF1 CHMP1B MTMR3 PHAF1 LGALS8 ATP23 SGF29 B3GALT6 SKAP2 C1QTNF6 NANP IKZF3 FAS C11orf21 GSDMB CENPW CFAP410 RGS1 C1orf216 CYP27B1 CYB5D2 CDK5RAP3 PPARG ALDH2 HIKESHI IL7R UQCR10 CTSH NAP1L4 TSPAN32 PTPN22 RPS26
Column: GEPI-45-324-s002.xlsx-SP_hits-gene; GEPI-45-324-s002.xlsx-SP_hits-ensembl_gene_id
Caption: Supporting information  Click here for additional data file

Paper: PMC8048510
